Paper: PMC3931810
Gene lists read by software from the paper's tables and supplementary files (Rummagene). Names were converted to human gene symbols, whatever the organism studied; row order is not kept.

Column: pone.0089570.s004.xlsx-exon_border_preserved-gene; pone.0089570.s004.xlsx-exon_border_not_preserved-gene
Caption: reaching statistical significance at p<0.01 (Fisher’s exact test; Table S5 in File S1 and **Table S6**)  Individual SRE predictions. The individual predictions for all the herein analyzed sequences obtained at Sroogle engine. The table is divided into two parts, one with borders of exons and introns being kept when inserted in the Sroogle engine; the other with the whole sequence considered as an exonic one. Mut = mutant, wt = wild type. Other abbreviations as well as the colors identifying SRE types (red for enhancers, green for silencers and gray for nonspecified regulators) were adopted from Sroogle [S4].(XLSX)  Click here for additional data file
Genes (29): UROS, BRCA2, COL1A1, ATM, COL6A2, LPL, SERPING1, GH1, CD55, EYA1, CFTR, ATP7A, NEU1, FECH, FAS, NBN, IDS, RHAG, LAMA2, PKHD1, CAPN3, CLCN2, HEXA, NT5C3A, BTK, COL1A2, APC, NF1, IL17RA
